Paper: PMC11902957
Source: Rummagene, which extracts columns of genes from supplementary tables. Genes are given as human symbols even where the study used another organism, and not in the table's order.

Column: medi-104-e41784.nxml-Table_2-MCODE
Genes (9): HMOX1, CXCL8, CYBB, MAPK8, VEGFA, LEP, MMP1, IGF1, CCL2

Column: medi-104-e41784.nxml-Table_2-MCC
Genes (10): CXCL8, MAPK8, HMOX1, LEP, VEGFA, SELE, IGF1, MMP1, CCL2, CYBB

Column: medi-104-e41784.nxml-Table_2-MNC
Genes (10): VEGFA, LEP, CCL2, SOD1, MMP1, IGF1, CXCL8, CYBB, HMOX1, MAPK8

Column: medi-104-e41784.nxml-Table_2-Degree; medi-104-e41784.nxml-Table_2-EPC; medi-104-e41784.nxml-Table_2-Closeness
Genes (10): IGF1, MAPK8, CCL2, LEP, VEGFA, HMOX1, CXCL8, SOD1, SELE, CYBB

Column: medi-104-e41784.nxml-Table_2-BottleNeck
Genes (10): CCL2, CYBB, SELE, CXCL8, LEP, MAPK8, VEGFA, SOD1, HMOX1, GPX3

Column: medi-104-e41784.nxml-Table_2-Radiality
Genes (10): MAPK8, HMOX1, CXCL8, MMP1, SELE, IGF1, CYBB, SOD1, VEGFA, CCL2

Column: medi-104-e41784.nxml-Table_2-Betweeness
Genes (10): CYBB, LEP, CCL2, IGF1, VEGFA, SOD1, HMOX1, GPX3, MAPK8, SELE

Column: medi-104-e41784.nxml-Table_2-Stress
Genes (10): CXCL8, LEP, HMOX1, CYBB, VEGFA, MAPK8, SOD1, GPX3, IGF1, CCL2
